Gene lists read by software from the paper's tables and supplementary files (Rummagene). Names were converted to human gene symbols, whatever the organism studied; row order is not kept.

Genes (26): ABCB1, ACE, BDNF, CETP, CHRNA4, COMT, CSF1, CYP2C9, CYP2D6, DAO, DRD2, DRD3, DTNBP1, ESR1, MAOA, NNMT, NOS3, NQO2, NR3C1, OPRM1, PTGDS, SLC15A2, SLC6A3, SOD2, TPH2, VKORC1
Column: v1.xml-Table_2-Symbol

Paper: PMC2779843
